Gene lists read by software from the paper's tables and supplementary files (Rummagene). Names were converted to human gene symbols, whatever the organism studied; row order is not kept.

Genes (10): C2 C3 C4A C5 C6 C7 C9 CD80 NDUFA2 PLEKHM1
Column: mmc2.xlsx-Supplemental_Table_4-Unnamed_1; mmc2.xlsx-Supplemental_Table_7-Unnamed_2; mmc2.xlsx-Supplemental_Table_11-Unnamed_6; mmc2.xlsx-Supplemental_Table_12-Unnamed_2; mmc2.xlsx-Supplemental_Table_12-Unnamed_5

Paper: PMC10811369
